Paper: PMC12139499
Gene lists read by software from the paper's tables and supplementary files (Rummagene). Names were converted to human gene symbols, whatever the organism studied; row order is not kept.

Column: main.nxml-Table_1-Antigen
Genes (14): B3GAT1, CCR7, CD14, CD19, CD27, CD28, CD33, CD4, CD8A, IL3RA, IL7R, NCAM1, PTPRC, THBD
